Gene lists read by software from the paper's tables and supplementary files (Rummagene). Names were converted to human gene symbols, whatever the organism studied; row order is not kept.

Genes (2139): HSPA5, CPSF3, CAAP1, CNOT9, ATXN7, LYRM2, N4BP2L1, RFX7, NFKBIA, SNX2, LITAF, HLX, RTN4, MED14, KDM5A, DYNC1LI1, MMUT, ELF2, UGCG, C5orf24, CCDC69, SLC43A2, UBE2L3, CHD1L, NUDT3, MELK, CYB561A3, ZC3HC1, H2AZ1, CCDC47, MACROH2A1, AK2, NUFIP2, TMF1, COX20, SNRPF, MRPL47, KDM1A, GUCY1A1, SNRPA, RIF1, TRIB2, ING2, TRMT61B, GNAI3, PIGN, CDK17, PTBP3, MIS18BP1, GBA1, TNKS2, HNRNPF, DEPDC1B, NSUN6, EMB, PLEKHO1, TPP2, ALKBH5, ZHX2, RNF11, TOMM5, SCAF4, ZNF217, CCT5, AFG2B, PTPN4, SVIP, FRAT2, TMEM131, ABHD10, SERINC5, FARSB, UBXN7, RAB3GAP2, SLFN11, TRIM59, ACCS, NACA, SOX11, METTL4, ALG5, UBR1, NR3C1, GADD45B, VAPA, SUPT3H, RIGI, UQCC3, FRS2, GPR176, NSD2, CCT8, HSD17B11, NUP37, LIN9, KPNA4, RPL23, STMP1, CBX3, VPS26A, CENPQ, LRRC41, ANP32B, STC2, GINS1, POLR1D, FBXO38, RIMOC1, NCAPH, ZCCHC8, DEK, BRD2, SGK1, AZI2, HNRNPA3, WRNIP1, ETV6, PIEZO1, AMOTL1, ZNF292, HDLBP, SMAP1, RBM15, BLK, DNAJC2, VPS36, CHAC2, PCNT, AFF4, WDR44, CDK13, CLTA, BEND4, NUP188, ANAPC5, NARS2, ELP4, SKP1, VPS13C, CBFB, MED12L, FBXO11, DDX17, C15orf61, CDC26, CCDC18, PFKFB3, ITGA4, FBXW4, KCTD3, ZFX, PCBP1, GALNT2, ARL1, SEC24A, CALM1, EIF2AK3, LIMD2, FBXO15, USP4, HDAC1, UBTF, FLVCR1, TAF9, MLEC, PHF19, SMIM15, HMGB2, CYP4V2, GLB1, FOXO3, PPP1R12A, RBM12B, VAT1L, NDUFAF1, TGIF2, RAB5IF, ZBTB35, FAM133B, GSK3B, CCNT2, DDX1, CHMP5, NDUFB5, RAB33B, NOG, HELLS, MAT2B, MRC2, DCP1A, TSHZ1, CARNMT1, IFI27L1, MEX3C, IKBIP, POLK, LACTB2, TADA2A, C5orf22, RSPRY1, KPNA5, DDX21, RYBP, REV1, NAB1, IKZF2, AKIRIN2, TP53BP2, MKRN2, TNPO1, MCEE, PEX3, UNC50, SCFD2, SNRPG, TBC1D8, XRN2, HMMR, MIA2, STARD4, NDUFAF7, PRELID3A, USP12, PROSER1, DIABLO, H2AX, STAG1, TBCC, DNAJC13, CTSC, SERTAD2, ANKRA2, IRGQ, C3orf38, NDE1, PCMTD1, FBXW11, HLTF, CSDE1, VGLL4, TUBG1, FYTTD1, ACAP2, WBP11, LEF1, GOLPH3, SOX4, BAG2, SNX14, CHST11, NDUFB9, MED13, FEM1C, GPR63, ZNF614, TRHDE, NECTIN3, SRP14, ABHD17B, NEDD1, CDC37L1, MICOS10, DPY19L4, IVNS1ABP, SAV1, MATR3, ARGLU1, RC3H2, COX6C, ATRNL1, PCNX1, CACYBP, BPTF, CLIC4, HP1BP3, ARL8B, ASH2L, ROBO1, SREBF2, INTS12, LCP2, DCP2, PYCR2, PGBD4, RNF146, CHPT1, SETD5, ZFP30, SLC71A1, LUC7L3, SCAF8, THUMPD3, PPM1L, TASOR, UBA2, MRPL1, ST3GAL1, TTC9C, MRPL50, DAGLB, USP24, INTS8, PRR4, NUP205, FBXL17, BCOR, FBXO42, TBC1D23, CAGE1, PRIM2, USP33, FOXP1, IMMP1L, WDR76, CELF2, STAT5B, KAT6A, AGPAT5, CKS2, MBNL3, LRIG1, KMT2C, PEX6, GTF2I, MMADHC, MND1, RAB14, CYTH1, C12orf57, SPTLC2, HEXIM1, PBX3, KDM4C, RREB1, PYGB, CRKL, ODC1, RALY, ZFP36L1, PRPF38B, SC5D, ME2, WDFY4, NHLRC3, CCDC6, SINHCAF, GABPA, LAMP5, SSR3, APAF1, TEX2, WASHC4, LMBRD2, CDK12, ERLIN1, ANKRD17, ABHD18, ANKRD33B, TWIST1, RUNX2, TMEM87A, NEK7, APPL1, SKA2, CHEK1, GOLGA7, MDH1, DEPDC4, TM2D3, CSE1L, GPX1, UBE2W, GNG5, BTF3, ERAP1, CLN6, ACAA2, ADIPOR2, STK39, SMC5, MTRFR, SIAH2, TMEM245, TFB2M, PSAT1, CCDC138, ZNF189, PRPF38A, PPP3CB, PUS7, BRD8, HSF2, NOL7, LMNB1, JADE1, MRPL33, NDUFA12, CLIP1, PARK7, FUS, ZNF143, PGM2, PRKAR1A, PPP2R5A, PRIMPOL, MRPS30, TMEM230, CEP76, B3GALNT2, B2M, FIBP, ZBTB37, PRADC1, ILKAP, ZCCHC2, HOXA9, HSPE1, FAM227B, UGT3A2, RSBN1L, FAM91A1, TMED7-TICAM2, ARID4B, DSE, NDUFA1, ETS2, PPP3R1, TSFM, IDH2, MINDY2, AMMECR1, HHEX, AFF1, RBM14, ATM, LMO4, SLC30A9, CDK6, EEF1AKMT1, CAT, USP15, MON2, LIAS, PDE4DIP, PKNOX1, FAM120A, CDCA7, C9orf85, ADAM10, MKI67, POMP, EDEM1, HMGXB4, NT5C2, GSPT1, SLC30A6, MANEA, DCAF6, SH3GLB1, SLAIN1, FAF1, ENOPH1, DPYSL2, YBX3, ANAPC10, NDUFB1, APOLD1, FBXW7, ARL5B, HELZ, COPS2, TMSB4X, RRAGA, CCT6A, KCTD20, SLC31A1, KIF15, GGNBP2, IMP3, HSP90B1, UQCRH, DNAJC9, ECHDC1, WWP1, DDX42, TTC39C, IGF2BP3, CCDC82, CIITA, CUL1, EIF3J, BACH1, VEZF1, MDN1, RPL17, NR2C1, CDK14, PLXDC2, BMP2K, SOD1, LIMD1, KHDC1, CYTIP, FBXL5, DNAJB6, PPA1, MYL12A, ARL6IP5, KRR1, IDI1, CCT4, JMJD6, PDCD5, RBKS, ASAP2, PSME4, EEF1E1, EZH2, RHEB, RNF135, CBLB, ADPRM, ATP5MK, C2orf69, STK38, RBBP8, GMCL1, SLC25A32, TASL, MYCBP2, MARK3, ATL1, GMPS, DHX9, RNF168, ZNF33B, KLHL42, LRRC8C, DDX24, ACTR10, FKBP15, FXN, PMAIP1, CUL4B, CEP120, XPNPEP3, CD2AP, MINPP1, CLDND1, STT3A, ANAPC13, RNF130, TMBIM4, SDHAF3, TUBD1, WASF1, BCL7A, QKI, UBE2B, MTCH2, CSGALNACT2, EFCAB7, MAP3K20, ACAD11, CDKN3, KDM6A, CNST, MAGI3, TPBG, DNAJB14, PRMT3, ITGB1BP1, PITPNC1, AURKA, ACTR3, PRKAA1, DNAAF2, TOGARAM1, TUBA1C, BAZ1B, HEATR1, RNF34, OGT, CANX, TAF4B, CAND1, ATP8A1, ERG, EDEM3, ZKSCAN3, DBR1, ZC3H4, POLR3C, GCNT1, BROX, MFSD8, SRFBP1, ABL1, C15orf40, SCFD1, FASTKD3, PCNA, FAM120AOS, ELOVL5, AP3M1, IL7R, DENND5A, GNAI1, CENPC, CENPU, MRPL18, RPL9, COMT, PRDM10, EMSY, SERINC1, NGRN, AKAP9, TTF2, GTF2E2, RNF113A, RPL21, SLC7A6, OTUD6B, GNB1, ILK, SP3, PLEKHG3, PHB2, TM7SF3, UBE2N, DPY19L3, KLHL9, ZWILCH, WDR4, MGAT4A, APBB2, FUT4, DROSHA, HNRNPK, ZFR, TMED7, AZIN1, MOB1A, FBXL4, OPN3, CFAP97, PRSS12, RFX3, DESI2, C12orf75, G3BP1, MAP3K1, LTV1, NUDT6, H2BC9, IRF1, IGFBP7, KCNQ5, DTX3L, FUT8, PEX13, KIF20A, APP, PLEKHF2, MIDEAS, H3-3A, C21orf91, SETD7, STRN3, MEF2C, ATAD2, CSTF3, ZMYND8, VPS35, KRCC1, JRKL, KTN1, GOLM1, TNRC18, LYSMD3, SYK, MAD2L1, CERS6, SHOC2, KNTC1, CCNH, MPC2, DHFR, NEDD8, ZZZ3, DYNC1H1, IFT74, ANKRD11, ELOVL6, POLR3G, TSEN15, RAB9A, DNAJC19, MRPL13, MYB, GMPR2, COPB2, RSRC2, SLC7A1, ZC3H12C, NFATC3, SLC20A1, UTP15, CSTF1, SMCHD1, KLHL20, DDIT3, TOP2A, NAA16, HSPD1, GTPBP10, RNF138, REEP5, ADAR, KLHL15, RBM5, RBM6, RFXAP, ENC1, ZC3HAV1, TMBIM6, TRIM23, CCDC88C, EIF1B, ATAD2B, MCCC1, ZFAND6, SUPT7L, PIKFYVE, ITGB5, NDUFS5, IRF2, PRMT6, SASS6, FBH1, RAPGEF1, CCNL1, WDR82, CENPE, IRS1, SLC35A3, WAPL, SENP6, SNX5, ZFP36L2, ZNF655, ZNF592, AEBP2, ABITRAM, ASXL1, SLC38A1, MCMBP, POLDIP3, ZNF410, VLDLR, ACTG1, ATAD5, KPNA1, CEBPZ, OTUD1, TRAPPC13, MAP4K5, TM2D2, ENKUR, MGA, AGO3, TGFBR2, NUDT5, OTULIN, RNF19A, CDKN2C, RARS2, RNASEH2B, AIDA, PHC3, ZNF302, TRA2A, CYREN, G2E3, THOC7, USP43, GATC, PIK3CA, WSB1, ARHGAP25, NCOR1, DCAF7, SMAD4, INO80C, CCDC127, TXLNG, CSNK1G1, COPA, CHSY1, SNRPC, KBTBD2, TRIM13, SZRD1, TUT1, ZNF184, HERC1, MEIS1, CCDC88A, YAF2, PSMD6, ANKRD49, PSMA1, RAB3GAP1, ANGEL2, CEP85, SPIN1, BCL11A, HS2ST1, ASB3, UBQLN2, OXA1L, BICD1, GDI2, USF1, MKLN1, CNOT6L, SPEN, SPIDR, UBA5, POLR3E, RRM1, NETO2, EXOSC8, XPO1, BUB1, UBE2Q2, UBC, PRDX1, TGFBR1, EHBP1, TXNRD2, COCH, RTTN, GRSF1, PICALM, SMARCC1, C18orf54, CREBZF, LRRC8B, UCHL5, PAFAH1B1, TAF1D, HMGCR, BTG1, LPAR5, TRIM24, TTPA, FKBP3, ZBTB4, IDH1, FUBP1, MPZL1, TTC13, MRFAP1, SPRED1, PTGR3, HNRNPU, QSER1, VHL, POU2F1, SLC38A2, CDKN1B, NME1-NME2, ADGRF3, KIAA1328, MMP14, TGIF1, C9orf40, CALR, MFAP1, MPHOSPH10, ST13, ADK, RWDD1, SARAF, ZNF576, EED, KANSL1L, THUMPD2, DNAJC25, BID, ZNF22, SGO2, NCOA2, UBASH3B, CPEB2, KATNAL1, ZBTB41, PCNP, SGO1, MTR, DUSP1, CDC5L, HIPK3, SLC39A8, TSLIG2, PNISR, MBNL1, PSME3IP1, ANKRD46, SLC12A2, TMEM41B, PCNX4, EBF1, CSPP1, RPL36A, PEX1, SPIN4, FLT3, PIK3AP1, FRY, FAM135A, MBLAC2, PNN, SEPHS1, RAD51, CCDC117, NLN, PEX2, RPS15A, TAPT1, SEMA3A, BMF, ZNF638, BZW1, TRIM25, TMX1, ZSCAN31, UBE3A, CCAR1, HSPA9, TMEM248, PTMA, RO60, CD47, TLE4, STK4, FBXO7, TMA16, SNTB2, NLRP3, METTL23, EIF4E2, DYRK1A, EPS15, ATP5F1B, PTCH1, ERCC8, STK17B, LPIN2, RPS26, P4HA1, WDR37, PSD3, NAF1, CNDP2, ERH, KCTD12, CASP3, AP4S1, RNF139, SFT2D3, DONSON, BRIP1, RTF1, PANK2, TRIAP1, PSPH, NIPBL, SLC43A3, TYMS, HDGFL3, TRIP12, ZBTB10, ZFHX3, CD58, PXT1, GTF2A2, ANXA2R, THNSL1, VPS9D1, DAD1, MTRR, SFT2D1, CALU, MASTL, LRP5, EEF1B2, PHF10, N4BP2L2, ZFP91, RCBTB2, DNAJC7, ATP2A2, NCK1, NUP50, SEC31A, PDCD6IP, HMGCS1, MTIF2, MRE11, IER5, SLMAP, CAPZA1, TCP1, RAP1GDS1, E2F2, SNRPB2, GLRX5, POLD3, HOXA6, PARPBP, PKN2, DOLK, RPL5, HOOK3, LBR, SEC24B, RAMAC, EXO1, USP38, CAPRIN1, STK26, CPSF6, MAN1A2, BBIP1, ATP1B3, MCUB, FBXO5, SLC25A40, GMNN, NIP7, PPP1R21, BCL2L11, PIGF, CAB39, TP53I13, RBM34, AGBL3, PRKCE, CXCR4, TOPORS, KLHL8, CEP350, ANKRD16, TAF5L, ATL2, LTAP1, PRPF39, ZCCHC7, TSLIG3B, CERT1, SNTB1, LNPEP, HNRNPD, MORC3, UBAP2L, STT3B, PPIG, ITGB3BP, BLOC1S4, TCEANC2, CLASP2, MED21, NUDCD2, RUNX1, BRD1, POGZ, ATG4B, RNF220, FOSL2, KMT2E, LPXN, DCPH1, PBRM1, C12orf60, UBE4A, PRP4K, ESYT2, TRAM1, ACACA, NAA38, SF3B1, CDC25A, PPAT, MTDH, DIMT1, TRNT1, ARHGAP21, APBB1IP, RELCH, HMGN5, ATG12, NUDT4B, RPL4, XBP1, NF2, ARPP19, PTPN9, SETD2, CTNNB1, MTMR12, OTUD4, DTWD1, DUSP10, TDP2, PET117, CEP192, LONP2, NIN, MYO1B, S100A10, ELK3, NFAT5, SAMHD1, MAPK14, CHERP, YY1, GTF2B, UBXN4, RNF2, USP37, PSMG2, DUSP22, RPS6KA3, TBCA, OARD1, PLK4, S1PR4, NME6, RPLP1, ZNF197, SDCBP, TGOLN2, ARID5B, CDKN2A, ESCO1, ANPEP, RPSA, PUS10, KIF2A, SNRNP48, CLK1, ZDHHC2, EIF3A, NKIRAS2, USP3, PRDX6, VPS54, METTL3, ROMO1, CTR9, ARL15, USP1, AGPS, ADSS2, SDE2, CDC42, RB1, CAMK2D, PPP1R15B, PPP1CB, PPA2, IRAK3, CCDC77, SLC20A2, ADGRA3, UBXN2A, MARCKS, ECPAS, HAPSTR1, PNMA1, USP13, CWC27, TKFC, YBEY, ATXN2, U2SURP, OCIAD1, RETREG3, OGA, GGPS1, RIPOR2, MBIP, ZBED11, DEPDC1, ZFC3H1, DGKD, OSBPL8, SUPT16H, ZFAND5, IPO7, THOC2, SLC39A10, ROCK1, SRP54, TAMM41, TSLIG3A, RAPGEF6, ZBTB25, GPCPD1, SMC3, SUPT4H1, TICRR, ITPR2, BMPR1A, ZNF83, NRROS, WAC, KCMF1, TPGS2, EIF4EBP2, TCF12, PPP1R2, CRCP, MCFD2, CCDC174, INTS5, EVI2B, ZSWIM6, KDM2A, CACNA2D4, PKP4, VEZT, FNBP1L, RICTOR, ATR, GLG1, UBQLN1, ABI1, HDGF, PLAA, ZBTB33, PPID, TIA1, ATPSCKMT, TMEM60, ATAD1, LPIN1, CCSAP, PRR14L, VDAC2, CCND3, CNTLN, PDAP1, TRAPPC2, TATDN1, SKP2, TNIP1, BRK1, TNFAIP8, LIMA1, KNL1, RFWD3, MED13L, GOLIM4, RPAP2, SMIM19, SLC39A6, GFPT1, RNF145, HMGN1, RPS20, HOXA10, GABPB1, YBX1, CD164, RPL10A, AP1AR, DBF4, DDIT4, LEPROTL1, EZR, CHIC2, GEN1, SNX25, PTK2B, LRR1, ELF1, FASTKD1, LONRF1, IARS1, BNIP2, CEP63, CCDC90B, PPP1R10, MBP, LRRC1, ABHD4, ITFG1, SLC33A1, MTO1, TBPL1, MCU, RPRD2, HOMER1, IGF2R, EIF4G2, CDC40, CORO1C, SUMO2, TPD52L2, KLHL28, SETD1B, FSIP1, PLD1, UBE2D3, HNRNPDL, SET, USP48, CHKA, CEP57, PI4K2B, KIFC1, GSTCD, ARSK, RIOX2, ZHX1, DNAJA2, CDC50A, KLHL11, TCEA1, RESF1, CPNE8, PRH1, KIF23, EIF2S2, PIK3CD, PGAM5, OXCT1, GOPC, CETN3, CHD7, GNB1L, RNF38, CCDC85B, ZNF276, NBN, NUDT4, STAM2, STAU2, DTL, PRORP, EXO5, INPP5D, BCAT1, GNL3, EPB41L2, ZNF800, FKBP5, NEK9, PAXBP1, SLC39A1, TRMO, RNF121, R3HDM1, CATSPERD, RPL15, RBM18, CDC73, GANAB, VRK1, DNAJC25-GNG10, USP6NL, METTL9, SOWAHD, ZNRF1, PHC2, RAD17, SRGN, HERC4, HDAC2, ATF2, SMARCA2, TMEM165, MMD, NUSAP1, CDKN2AIP, CNOT8, G3BP2, RAB27A, MAP3K5, ZNF326, SPATS2, EMC3, TIMM21, PSMA5, CDC42EP3, TMEM64, FAM43A, TIAM1, KPNA3, PDE7A, GAB1, COA5, PCK2, EP300, RNF170, RMND1, EMG1, LEPROT, PDLIM1, TLK1, HMGN3, POLR1B, TES, BUD31, TRPM2, LRRC27, RPS6KB1, LRCH3, FAIM, VPS13B, PDCD11, PTEN, WEE1, UHRF1, TIGD1, CPSF2, WTAP, RNF111, FNDC3A, SPART, WDR47, HNRNPA1, OSBPL11, DIAPH1, GSTO1, RANBP9, BAZ1A, CRTC3, SUCLG1, SHLD2, CNOT4, ZFYVE16, HSDL2, DCAKD, DRG1, CDK19, COQ10B, PM20D2, SETX, AP2B1, FNBP1, SYNCRIP, ETNK1, KIF18A, CCT7, NGLY1, RPS3A, SLC39A9, ZRANB3, RPL29, DHX36, LEPR, TXNRD1, RBM23, MTMR10, FRYL, CLEC2D, UBE2D2, FAM76B, RPL37, DIDO1, PIK3R3, GJC1, SERP1, HASPIN, LRRC40, RMI1, THAP1, RPL34, TESK1, CCDC97, NDUFAF2, BAG1, ITPRID2, ZBTB26, CDCA4, PHTF2, HADH, EXOSC6, CEBPG, DOCK4, TTL, ERCC6L2, TRAPPC6B, ATP5PF, NOCT, PDE12, DICER1, ACSL3, CBX1, PDHX, NAA15, HOXA7, INTS7, IRAG2, SOS2, ACTMAP, HECTD1, PAWR, NDUFC1, GAS1, BRWD1, EPN1, C6orf52, RINT1, THAP4, SEC22B, FBXO36, PRPF4, RALGAPA1, EIF5B, CUL3, ABHD15, CBX5, OIP5, MRPL19, IER2, SGTB, ADH5, DYNLT2, MAP4K3, ELP5, TMEM138, KLF6, PKM, DCAF16, METAP1, BABAM2, WASL, C21orf58, PPM1K, IWS1, RIC1, RSRP1, APIP, RPL13A, RPL41, FAM53B, IRF2BP2, ARF6, PEBP1, UBE2K, ERLEC1, TSC22D2, MTIF3, TMEM59, CRTAP, PSMA3, DCTD, GLMN, COX7A2L, TCTA, MTBP, SSBP2, RIPK2, TDRD3, LSM6, ADAM9, COX5A, CREB3L2, SATB1, GOT2, AGTPBP1, EFR3A, DEGS1, RPF1, SLC33A2, TBC1D4, MAT2A, RRP8, FHL1, WBP4, PREX1, DMXL1, HINT1, FLI1, RERE, FGD6, RUBCN, PTPN6, RBM25, ZBED5, SUSD6, CLASP1, AP3S1, CHCHD7, SH3BGRL, HMGB1, CTDSPL2, SNU13, TBC1D14, YTHDC1, INO80D, NDC80, RSBN1, GALNT7, RPP38, BCR, ABRACL, LARP1B, CPAP, RPL22, EIF2A, CCDC14, PHGDH, TMEM65, RPL10, ANP32E, GPHN, CIP2A, PAIP1, TOMM20, POFUT4, FJX1, TPD52, TRAPPC10, CSNK1G3, TMPPE, GALK2, SAFB, RTL10, ZNF747, UGGT1, ZNF706, PRR11, ADD3, FAF2, DNM1L, AFG2A, NCAPG, DDX3X, NPAT, TBL1XR1, FNIP1, ASAH1, AK3, SCYL2, SOS1, TTC14, REEP3, YME1L1, ZC3H15, GNAS, EIF4ENIF1, OPA1, EPRS1, MGAT2, DIS3L, IQGAP1, RDH10, SLC25A36, SERBP1, LIG3, MED23, PTPN2, SMARCA4, LIN54, UHMK1, NOP58, AAK1, XKR9, SESTD1, RNF115, PPP4R3A, NDUFV2, AKAP13, ARHGAP15, ELP2, PAK1IP1, KLF12, UHRF2, ATF1, CCNT1, HIVEP2, EIF4E, CYP51A1, TGS1, SLC4A1AP, CDKN1A, DR1, SLC1A4, PHF6, WHAMM, GNAQ, SIKE1, SYT1, SNX1, AASS, ERBIN, LATS1, SRPK1, UBP1, PROM1, STAU1, PPM1D, SKA3, LONP1, STRAP, SOX7, KIF20B, TM9SF3, WNK1, TBC1D15, VIRMA, MFSD11, THAP6, ARK2N, ZNF804A, RHOH, TXNDC9, NSD3, C11orf71, E2F7, DHFR2, RTCA, CNOT2, MSH3, HARS2, PTP4A2, DMTF1, CGGBP1, MTHFD1, TEX10, KLRK1, CEP250, NME1, USPL1, KTI12, ANKRD40, JAK1, NSMAF, SIK2, SDHA, NNT, CTBP2, TOMM34, TMEM70, TBCCD1, EXOC6, SIRT1, RPS7, RBM7, BCL6, RAB12, TIMMDC1, GRPEL1, GANC, CACNB4, TUT4, SMC6, ZMIZ1, DCAF13, LAMTOR5, MAML1, RAF1, ARIH2, LEMD3, GPBP1, NCSTN, EMC7, KIF2C, NFE2L2, TOP2B, PLCL2, SAP30, RASSF2, RIOK1, PPP3CC, VPS72, LRRFIP2, RPL37A, PIGL, ATXN7L3B, YWHAZ, RCSD1, DGKE, URB2, TCAF1, TOR1AIP1, MTERF4, IFNAR2, ELK4, SEC62, MAPK1, GIN1, WDR74, REST, RWDD2B, HNRNPA0, PALM2AKAP2, FAM78A, EEF1A1, VRK2, DCLRE1C, HACD1, HNRNPUL2, HIF1A, NT5E, ARHGEF12, ZEB2, NAA25, MOB4, BKGD, LRCH1, ABHD3, HMX3, SCO1, HARS1, SYPL1, CLNS1A, ARAP2, RPL3, PPIL3, LSM14A, CCNY, RTRAF, FBXO33, KIF11, DCAF10, MAP4K4, CALM2, OFD1, SLC3A2, LARS1, ELP1, ERMARD, TMPO, IKZF1, PHKB, TCERG1, MSL2, MYL12B, PAFAH1B2, ANKRD12, SLC16A1, CREB1, REPIN1, TXNL1, ABCB10, METTL15, RNF7, VDAC1, HMGN2, ARL5A, TUBA1B, ILF3, CCDC148, LRP6, SELENOI, AMD1, LIN7C, LNX2, STAT1, ZNF397, LYPLA1, SLC11A2, H2BC5, SPPL2A, NFS1, SELENOH, CXXC5, OXR1, USP47, JUNB, MAN2A1, PTP4A1, FANCL, EID1, ZNF280D, ACOT13, TMEM68, ARID1B, CISD2, KLLN, PPP2R3C, SAFB2, PAX5, RPL31, PAICS, HIGD1A, MYLIP, SPRY2, KRIT1, ZNF714, SKIC3, SOCS4, SUV39H2, EPB41, ALG2, JARID2, ZBTB2, TSPYL1, ERO1A, NFYA, DDHD1, ZNF398, TRMT13, AFG3L2, XRN1, ARV1, CENPW, ANKIB1, BUB3, FH, CEP78, YWHAG, MEF2A, SEC61B, STAG2, ATF7, TRA2B, PKIB, RPL36AL, REV3L, COP1, PTGER4, HMGA2, ZBTB1, PYM1, BRD10, SMARCA5, STOML2, HNRNPA2B1, TMED5, USP34, USP25, PAK2, AKAP1, LARP4, TXN, ELOC, TBC1D5, MDFIC, GREM1, PPP2R5C, DOCK11, RPS23, EBAG9, DIPK2A, LDLRAD4, USP22, YWHAQ, PLAG1, CELF1, CSNK1A1, NR2C2, TRIM8, AUTS2, LDHA, CCNC, ZNF394, WDPCP, ZC3H10, ZNF766, STARD7, FBXO34, RBM48, SMAD2, THAP2, CNIH1, DUT, PIK3CG, SETD4, ADAT2, MRPS18B, PAN3, IDE, LCP1, MSH6, SEH1L, HMGN4, HEXB, MYC, GLUD1, CYFIP1, SEC11A, LRIF1, WDR1, ISL2, PARP9, WDHD1, MTHFD2L, TCF3, ST7L, HEXIM2, RASSF3, VPS13A, TM9SF4, SMC2, CITED2, CTCF, MRPL57, MARS2, MCM3, KLF7, MGME1, CHD9, ADNP, PRDM2, STAM, MANBA, PPP2R5E, RGS2, SLC25A24, MID1IP1, CGAS, DCK, PELI2, ITGB8, TTC21B, MIER1, CRIPT, TRAPPC11, WDR75, FMNL2, SMAD1, NIF3L1, TTI2, DZIP3, PAX6, NRF1, YAE1, DDX6, BTG2, TBK1, BIRC6, PELI1, BRCA2, B3GNT2, ARF1, MAP2K1, PDZD8, SPCS3, UBE2J1, CDC123, TTC7A, EVI2A, SELENOT, ATP11B, PDS5B, LMO2, TAB2, IGF1R, XPOT, VCL, NT5C3A, MDM2, MTAP, MACIR, ZNF639, H2BC12, PPP1CC, ACADM, MLLT10, DSCC1, NSUN3, DDB1, FANCM, KLRC4, KLF3, BCL2, PHLPP1, PTPN12, ST6GAL1, PDE3B, CREB3L4, PHIP, SLC30A5, LRBA, MAPRE2, NKIRAS1, PLPBP, COG8, ZNF622, CEBPA, EPC1, ID2, HNRNPR, ABCE1, RNF4, HAUS3, CSKMT, TTC32, KIF5B, ATL3, RHOA, LYN, TSG101, POLR2A, ELOA, RAB10, BMPR2, AGO2, TWF1, TLNRD1, CKLF, STK17A, ZBED4, RCC1, SS18, ARID2, RBM33, KDM3B, GAS2L3, ABHD12, TRIM27, ZNF670, RDX, ANO6, ADAM17, RCHY1, SPN, NDUFS1, FRMD4B, TOP1, TRAF3IP2, JMJD1C, SPTAN1, ATP2C1, KIAA1143, TTBK2, MCM3AP, MSANTD2, SLC2A3, MRRF
Column: mmc1.xls-MLLN_AF4_K79me2_SEM-x_1; mmc3.xlsx-a_RUNX1_SEM_MLLN_AF4C_H3K79Me-x
Caption: (Figures 1B–1D). We identified 603 gene targets that met all three criteria (Figure 1D; **Table S1**)  Table S1. MLL-AF4 ChIP-Seq Target Genes in RS4;11 and SEM Cells, Related to Figure 1

Genes (220): C6orf62, MGAT3, GK, ICAM1, AHCYL1, CLCN3, F11R, CFLAR, CCL3, BCL2L1, ITGAX, CD69, ATP2A3, TMEM185B, TSPAN17, A2M, PRCP, SEMA7A, SLC9A5, NTRK1, LCP1, TSC22D1, CCL4L1, SLC38A2, FADS1, SPOCD1, HMGCR, GADD45A, TM9SF2, METTL25B, LAPTM4A, ADGRE2, MAPKAPK2, RNASET2, NPC1, TPP1, SERINC3, ANTXR2, ARL6IP1, TM7SF2, TMBIM6, CKLF, FADS3, WBP1L, MAGEB3, SMOX, BCR, TMEM144, GRAP2, MCFD2, CDC42SE1, M6PR, PTGS1, TOR1A, SLC20A1, CD44, ABHD2, FLNC, CALCOCO1, TGOLN2, CLDND1, ARHGAP15, TMEM63A, BMP1, TSPAN3, CCL4L2, LPAR5, SLC27A2, BLTP3A, PTK2B, TCIRG1, CLDN12, SPRY4, EIF5, SLC46A3, FLNB, ATP6V0A2, ID3, MAN1A1, CD164, CCR7, SUSD6, CTSA, DUSP5, ZNF649, EHD1, CREB3, PDGFB, CCL3L1, EPHB6, CAP1, DIAPH1, DDX5, SLC7A8, VEGFA, CD248, TDG, B4GALT5, TMEM138, TNFRSF9, ACVR1B, ATF6B, TAPBP, TMEM185A, TMEM63B, MADD, CCRL2, CCL3L3, GIPR, IER3, GUSB, HOMER1, CHD4, STAT2, CYB561A3, MT1X, TLN1, CD9, ECM1, HSP90B1, TSC22D4, IGF2R, CCL2, RDH10, SLC6A6, CCL4, TRIM8, SH2D2A, SPARC, MEF2D, TRIB1, SPRY2, CD300C, GNS, HLA-E, MYO1D, TOR3A, IL27RA, BCOR, XYLT2, C11orf24, VCL, CCZ1B, HVCN1, PLAUR, JOSD1, MINPP1, ITGAV, PLA2G15, ST6GAL1, HLA-F, MT1F, H6PD, USP9X, ZSWIM8, MT2A, ZNF672, TMEM87B, SLC16A1, AMPD3, CALU, ST3GAL2, METRNL, KANSL2, XIRP1, ZNF595, ACRBP, STX1A, ADAM10, SYP, SLCO2B1, PRSS3, BSDC1, ACTN1, TLNRD1, FGF17, JUNB, PRF1, CTSB, LY6G6C, MSN, TRPV2, RTCA, MSMO1, RNF145, ACSL1, FCGR2A, CYTH1, BTG2, LAMP2, CTNNB1, CMTM6, HS2ST1, IFRD2, TSPAN31, PSD4, RASSF5, LMAN1, LRRC8A, LRP10, TGFB1, GBA1, TMEM164, PLD3, MCAM, LY6E, CD55, PTTG1IP, EGR3, PIK3CG, FURIN, MCEMP1, INPP5K, MYH9, PDIA3, NUMB, LASP1, NR4A1, ACSL3, RNF122
Column: mmc3.xlsx-RUNX1_targets_in_K562_and_SEM-x
Caption: and identified 11,013 genes directly bound by the RUNX1 protein (Figures 6A–6D and S5A; **Table S5**)  Table S5. RUNX1 ChIP-Seq Target Genes, Related to Figure 6

Genes (119): CD55, CTSL, DCSTAMP, TAC3, OR4D2, GML, ITGB1BP2, RND1, CSRNP1, PZP, SSBP3, OR2T29, SERPINB9, TRAPPC3L, CLPS, OR5I1, ARHGEF18, SLC6A8, GZMH, MT1A, CFAP161, NTRK3, DLK1, ITM2B, GRN, TMEM98, SPINT1, CRYAB, STARD8, SNX33, IGFBP4, SEC16A, LIF, LRRC4B, CHPF2, P4HA2, TNNI3, MATN3, TAF7, ITPRIP, CDCP1, ITGB3, MT1G, TNXB, MT1H, REM2, SPDYC, ABCB1, ATF6B, SZT2, GFI1B, SYT6, MT1B, RPN1, TINAGL1, FCGR2C, AXL, SLC38A12, C3, PAEP, CR1L, CAVIN1, AKAP12, FLNA, COL15A1, TIE1, COL6A3, MT1E, GABRQ, HLA-G, SP6, KRT6B, ATP6AP2, TFPI, TFPI2, IL24, IL1B, TMEM185A, ITGA5, GPR3, PLAT, FOSB, ZNF415, ATP9A, CD52, SLC2A14, TUSC3, PRSS2, IGFBP5, GPR183, LYVE1, SERPINB2, TM4SF1, SLC9A1, F2R, VSIG4, IL20, IL4R, PTPRF, BAMBI, SDC3, TSPAN11, ST3GAL3, GBP1, STC1, TXNDC8, CCL18, GLIPR1, INHBA, GZMB, RLN3, TOR1AIP2, PRSS1, ZNF141, MFHAS1, STRIP1, CREB3, SIL1, THBS1
Column: mmc3.xlsx-RUNX1_targets_in_K562_and_SEM-x_1
Caption: and identified 11,013 genes directly bound by the RUNX1 protein (Figures 6A–6D and S5A; **Table S5**)  Table S5. RUNX1 ChIP-Seq Target Genes, Related to Figure 6

Genes (177): SRSF8, ZNF92, RAB21, CCNB2, MRPL30, TASP1, DERA, ARPP21, PIK3R1, TASOR2, CRLF3, SPTSSA, CASP4, DLGAP5, TOB1, TARBP1, PCLAF, PTPRR, SRSF4, CD96, TRABD, SREK1, CD99, SOCS6, CYCS, FILIP1L, ZC3H7B, SFMBT1, METAP2, LRRK1, PPFIBP1, TRMT11, GUF1, PCDHGC5, COA1, MED30, NOC3L, GPATCH8, ZKSCAN4, FOXK2, ZNF689, RTN4IP1, NONO, ORC3, RAB30, LPAR6, EAF2, RPF2, ZNF487, OGFOD1, QRSL1, CLEC2B, H2AC18, IQCB1, WDR26, NOAZFP, POLR1F, H2AC19, CMC4, DCUN1D5, JMY, INTS2, TAF1A, PSMD14, EIF4H, CENPV, BTAF1, MTCP1, PIK3C3, GLA, SRSF2, HLA-DPA1, NUDT21, MED28, RPS27, ORC6, TRAPPC8, C8orf76, FSAF1, TYW5, AFDN, PRPS1, ORC1, ORC2, GORAB, CENPA, ZNF420, ZMYND11, SLIRP, GNB4, SMC4, MED17, SCAF11, RWDD4, ABCC1, RPN1, RAP1A, ATG16L1, DPM1, CHORDC1, MCM10, FIP1L1, SRSF11, NBAS, RECK, DCUN1D1, ASPM, BCAS4, SNX13, YLPM1, FGFR1OP2, TRAF7, MOCS3, CTDNEP1, ARHGAP17, IFT80, DYNLRB1, SACK1D, RBM26, SREK1IP1, BAHCC1, SLK, PCDHGA12, TMEM184C, RNF13, ZNF770, DPH5, ASPH, CHD1, ILF2, PUDP, PPTC7, CCNJ, RPL38, MTRF1L, RBM17, RBMX, NSMCE4A, MAGOHB, RPS4X, PCDHGC3, TRAF3, P2RY8, BRCC3, ANP32A, AASDHPPT, GOLGA4, CCNG1, WIPF1, RB1CC1, CDKAL1, ITM2B, SRSF3, GNPAT, SPECC1L, NCK2, MITD1, MCL1, CDK1, SLC9B2, C4orf33, HNRNPH2, RPL24, ZFAND1, ARRDC3, INTS13, NEMF, IBTK, PSMA6, EIF3E, KBTBD3, CMSS1, ALKBH1, SCLT1, PSPC1, UBE2E3, ARHGEF6
Column: mmc3.xlsx-a_RUNX1_SEM_MLLN_AF4C_H3K79Me-x_2
Caption: and identified 11,013 genes directly bound by the RUNX1 protein (Figures 6A–6D and S5A; **Table S5**)  Table S5. RUNX1 ChIP-Seq Target Genes, Related to Figure 6

Genes (626): MISO1, QRFP, AMIGO3, ATG4A, CCDC71, OGFOD1, NPM3, YLPM1, SAR1B, ACTN3, ORC6, IQUB, MZT2A, CHD1, VTI1A, FBXL18, CPPED1, C8orf76, SRSF6, NSMCE1, SGK3, MAMSTR, DIP2A, CEP57L1, TMED8, CRLF3, DHRSX, SLC10A7, ACOT2, HNRNPM, MOCS3, MTCP1, UQCRQ, EDF1, RAB22A, GCN1, NXF1, XRCC6, RBM41, PSMB6, ZSWIM3, PRPS1, FECH, COQ5, RNF208, HEATR6, PDCD2, PPP2R1B, EXOC4, CLCN5, CYB5R5, OS9, ZBTB22, PLA2G6, ECSIT, XRCC1, GPRC5B, SAP18, PDPK1, TET2, ELAC1, IRF2BP1, NDUFA13, DPH2, MRPL27, MAU2, BLOC1S2, C8orf58, GTSE1, CUL2, ZNF350, DPH1, PSMF1, PSMD10, FOSB, MED27, PANK4, HAUS7, COX7A2, GLA, MRTFB, UQCC1, DUSP3, MYDGF, CTNS, DESI1, ZSWIM5, BRD3, PSKH1, UMPS, DCDC1, FDX2, PRKAR1B, MIGA1, CRK, MAP2K7, STXBP2, SPECC1L, RRP15, TMEM17, MTREX, SLC61A1, RPS27, FAM174A, ILF2, SLC23A2, AKIP1, MFF, C1orf52, ZNF430, SFMBT1, PIK3C3, WDR26, AASDHPPT, CDKAL1, ZNF254, FTSJ1, PBDC1, TAB3, ENPP7, PSMB7, RNF8, EID2B, ANAPC15, ANKFY1, SMG8, DHX38, SHPK, MKNK1, ZNF598, HOOK2, GGA3, PPRC1, CREG1, RTN4IP1, MCM10, HACE1, SPACA9, CNOT3, PFDN5, INTS13, MRPL11, TIMM17B, SAMD13, PSMC6, ZNF134, STRIP1, AHR, PDCD2L, MAP7D3, GET4, TAF2, TTC39B, GATD1, SRSF2, PPFIBP1, SP2, RIIAD1, ZNF268, SLC35G6, KLC4, TAPBPL, FKRP, CNNM4, NIPSNAP2, WASF2, NOPCHAP1, RAB21, PPP1R12C, TAS1R1, ZNF92, EPS15L1, RANBP3, HIKESHI, SHLD1, TIMM13, PCLAF, MYEF2, UTP20, CWC15, KBTBD3, CHIC1, CD96, TMEM160, TRMT11, CFAP68, LMAN2, NPLOC4, FBXO9, PEPD, PPP6R1, LLPH, ARFGEF2, ZNF770, APPBP2, ZNF484, ANKS1A, THOP1, UQCC2, ZNF317, IFI6, ABCB7, EXOSC2, TVP23B, ALKBH1, MED16, GORAB, ZNF615, CFAP97D1, MYBBP1A, NUDT13, MRPL37, ZMAT2, DBT, RBMX, TTC16, DENND2B, SRSF3, TEPSIN, PIK3R1, SUV39H1, MKS1, TIMM50, BRCC3, RAB28, WDR83OS, ECHS1, MFN2, DPF3, LRIG2, CMC4, WRAP73, SIDT1, INTU, ARPP21, MNAT1, SUGP2, RPL24, ZNF717, CDC23, MED1, CSNK1D, TCEAL4, RPS12, POLR1F, TTF1, ERP44, MCTS2, LHPP, ZNF547, ZNF585B, SRSF4, PPTC7, GON4L, TARBP1, FAM111B, CYB5R3, LMBR1L, CRAMP1, SLC7A5, PPP6R3, RWDD4, ZNF711, ZNF624, SPATA20, FAM149B1, CHN1, ADNP2, MED28, SEC24C, METAP2, TROAP, NOL9, MZT2B, SUGP1, CMSS1, SRSF1, DMAC2, EIF3L, CCNB2, ERGIC2, IP6K2, DSN1, ECD, ALOXE3, MYNN, ZSCAN30, SLC1A3, PLA2G12A, RNF26, NEK1, SLC25A44, PTPMT1, LRRK1, LMNB2, TAF9B, EIF4H, CDK10, UBE2O, TMEM94, MAP2K4, COG1, ZNF416, COX19, ASPH, NCOA6, SRSF11, QRSL1, PSENEN, ARHGAP17, GOLGA4, BLOC1S3, ANP32A, METTL16, GTF3C6, C7orf25, RPN1, ANKRD13A, RNF169, ATG13, GDF9, ZNF287, ZNF2, DPM3, DUS4L, DDX47, ZDHHC6, LIN7B, LMAN2L, TCTN2, CHD6, PPP6R2, RPL35A, ZFP90, MRPL35, PSMA6, RPS15, ESD, CLSTN1, ZNF606, COX6A1, BBS1, UQCR10, DERA, ZNF577, ORC3, RRP36, ZNF814, ACSM3, GADD45GIP1, RPL38, LCLAT1, ZNF777, C1orf159, KNSTRN, NDUFAF8, ARMCX6, ZNF17, DCTN4, ZC3H11A, ARHGEF40, ZC3H7B, TLE5, DNAAF5, CYC1, COG5, PSMB4, DNAJC8, RFT1, RPF2, U2AF1L4, FBXO21, CBY1, ZNF586, COX7B, TOB1, SIN3B, SAMD15, NSRP1, ZFAND1, SKAP2, C11orf65, ENG, XRCC3, PGP, SCAF11, PTRH1, BEX4, USP39, RECK, EIF2AK2, ZNF708, ZMYND11, NSD1, SREK1IP1, SNX13, EVI5L, PREP, TAF4, ATP5MC1, AK8, RAB30, YIPF6, EIF3E, NBAS, CD46, L3MBTL1, GNB4, DFFA, GET3, GNPAT, METTL2A, POU3F3, RBBP9, ATG14, TRMT44, COPS5, PEX19, UPF3B, XPO4, ZNF776, NONO, ARHGAP33, METAP1D, BTBD8, YIPF3, BTAF1, TMEM101, NUDT21, DPM1, INVS, MRPS9, VPS33B, TCF4, NDUFS8, COQ9, EME1, ALG14, DOCK1, MRPS7, ACTR3B, BPGM, ZNF444, BBS10, APRT, SUGT1, RACGAP1, POGLUT1, ACOT8, ZNF195, ZDHHC24, ZBED6, POLR1C, CTNND1, SPC25, TRAF7, CHM, WDR5, FAM234B, FIP1L1, IP6K1, ZNF100, NDRG3, MTFP1, ZNF107, NSMCE4A, TXNDC15, SACK1D, SRSF10, RDH11, PRRT1, LIPA, PSPC1, TMEM11, PUDP, ASPM, COQ8A, TAF7, GALR2, SFSWAP, RPL23A, CNOT1, EXOSC10, TXNL4B, KDM4D, CTDNEP1, TMEM141, BTBD7, DCBLD1, SRSF7, CYCS, ATP5IF1, ZNF487, ZFYVE21, RNF13, UBXN11, MED12, TASOR2, SDHD, PSMD14, PRCC, SRSF8, FUNDC1, AP3D1, CIAO3, ARRDC3, ZNF429, CCDC106, PQBP1, ORC1, TTI1, ZNF30, ZNF18, TSSK6, SREK1, TP53RK, TYW5, UTP11, FOXK2, PFDN1, TMEM183A, TIMM8B, SLC25A6, GPATCH8, SRSF5, MIEF1, XAF1, JTB, HSD17B10, CC2D1A, OXLD1, RPP30, SRP72, PLCXD1, CATSPERG, MTMR2, NCKAP1L, BRME1, MAGOHB, TRAPPC6A, MED17, TAF11, ZNF525, NUS1, FSAF1, GTPBP1, USP51, CREBBP, SSMEM1, TRAF5, BOLA1, CENPV, ARAF, FGFR1OP2, DMAC1, XAB2, ASMTL, L3MBTL3, CEBPB, ZSCAN9, RBM26, ICAM5, GJA1, CD99L2, EIF3H, GUF1, EIF3F, FDXACB1, DDX52, RTP4, WDR83, NOL11, CCDC137, STRN4, TRAPPC8, ZMAT5, COX7C, GOSR1, PPP1R12B, UNC79, SMC4, C1orf198, CNOT12, VPS13D, ZRANB2, CCDC124, SLIRP, TANGO6, PICK1, PSMD11, LYPLA2, NDUFB8, CFAP410, BABAM1, GPATCH3, RPLP0, MRPL2, ZNF551, DDRGK1, ERI3, DNAJC24, MTPAP, ATP5PO, MPI, METTL22, PCLO, ZNF14, HNRNPH2, NDUFAB1, FARSA, MCL1, CIAPIN1, EEF2KMT, DHX29, NELFCD, POLB, TTC1, USP10, MED24, ZBED1, ZNF772, LSM12, ZNF689, RNF10, IFT80, MAGT1
Column: mmc3.xlsx-b_RUNX1_SEM_MLLC_H3K4Me3-x_2
Caption: and identified 11,013 genes directly bound by the RUNX1 protein (Figures 6A–6D and S5A; **Table S5**)  Table S5. RUNX1 ChIP-Seq Target Genes, Related to Figure 6

Paper: PMC3607232 (part 7 of 8)
